Paper: PMC2820517 (part 1 of 2)
Source: Rummagene, which extracts columns of genes from supplementary tables. Genes are given as human symbols even where the study used another organism, and not in the table's order.

Column: pcbi.1000671.s005.txt--TMEM183A
Caption: and fed networks were comprised of 2010 and 967 causal links (listed in Supplementary **Tables S1**)  Inferred causal links in the fast blood Granger causal network.(0.03 MB TXT)  Click here for additional data file
Genes (740): CYSTM1 CAVIN2 SMIM11 DCAF6 KCTD6 CSGALNACT2 ZNF594 NASP RALY DCP1A OLIG2 PDRG1 FAM131C KLHDC7A CDC6 AZIN1 CCDC106 MEN1 ARMC12 CMTM6 MSRA LCK GPR162 DOHH SLC2A3 FAM177A1 FKBP3 VPS45 KLK3 UQCC1 YKT6 CD8A YAE1 TAOK1 VARS1 IFIT3 TRIM32 CES2 DRG2 LMNB2 ZNF544 CHMP7 PRORP DNAAF5 BECN1 TRAF3IP3 RUBCNL HOOK1 CCNB2 TP53I11 RNF169 LMTK3 CDK16 NUDT13 L1TD1 TRO DNAAF2 CACUL1 ETS2 CXorf38 LENG1 TRAK2 PATZ1 MICAL3 PRDX5 BAGE4 ATP1B4 DHH RPL3 RXRA RASA4 MPZL3 ZNF559 BCL6 SPIB CTSG SLC37A4 CSTF3 GRB2 MAP3K3 GP9 TRAF2 CEACAM3 OSBPL9 AQP2 NSMCE3 NOL8 DYSF RNF40 FCRL3 NUP54 MTCH1 SHOC2 TLE4 MEF2D CCDC88B UBE2H ALOX5 SPRED2 PLSCR3 FZD9 MPO MARCHF7 PHC3 WDR6 SCFD1 NUP160 CXCR5 SHANK1 SRP68 SSX5 WDCP SRSF10 ZNF827 KCNH3 TTC39C PTPN23 IREB2 THNSL1 IFITM2 DCTD B2M CNOT7 PHB2 GIMAP1 ALG8 ORM1 NFATC3 ZDHHC3 WASHC4 TNRC6B ANKRD18A HECA ANXA3 SLC25A32 FLT4 CHIT1 RBMS1 RFLNB SNRPE BCL9 CPB1 CTDSPL2 LDHB MTX3 MRPS24 OSBPL2 TMTC1 COMTD1 UXT SIT1 PLA2G6 OLA1 CSE1L THSD1 ZNF273 RTN3 ZFAND3 KMT5B MRTFB RANBP1 STRN3 PRDM15 HNRNPF SLU7 GBE1 DDHD1 PALS1 IQCC ZC3HC1 RCE1 PFAS MMAA HNRNPDL TYW3 CREB5 FASTK ANP32B PASK MME FUT8 CBL ABAT RYBP KLF9 HP SH2D3C THOC1 PTEN IFNAR2 SREK1IP1 UTF1 GLRX RBAK AQP3 KMT2C SAMD4B FTO TMOD3 AFF3 ORMDL3 ERLIN1 HSPE1 EDRF1 PRPF8 FRYL AP4B1 ZNF709 DHRS7 LPGAT1 SLC17A9 CNBP IFIT1 CPAP EVI2A NOB1 SLC30A7 GTPBP4 S1PR2 UBE3B E2F3 NFATC2 ELL2 BAGE5 DDIT4 IMPDH2 KRTAP21-1 PUM1 GOLGA1 AGPAT5 RAB13 RAB31 GPR50 CABP5 MAP1B USP7 DNAH2 YWHAB PNMA3 DBF4 PPP1R18 CR2 HSPA1L OSGIN1 PCTP PSMB1 SPRN NLRC4 NAT10 MRPL40 PSAP RBM15B SUCLG2 CEP290 SAMD10 C6orf136 PDGFC IFI35 PTPN9 TRAF5 IFNG CEACAM8 RPL23A H2BC12L SYT7 FBXO15 RHOH PSMB9 CXXC4 RPL29 ISY1 COL16A1 TSPAN9 TAOK2 DUSP3 DNAJC30 EIF4B RIT1 WDR1 CMTM5 ADIPOR2 UBAP2 NAF1 ZNF48 TNKS ZNHIT6 SH3BP5 NIFK IGSF8 ZBTB39 SMN2 USP14 ATP8B4 ACSL3 RPL5 NEMF ADGRE3 PHF5A ABI2 TBC1D9B DYNLT3 FCMR ID3 SNAP25 ELP1 TFDP3 ABCC2 ELFN2 SETD4 CBX6 ARHGAP17 ABCB4 DOLPP1 OCIAD2 SLC5A6 TRAF4 ALG13 CMPK2 DGAT2 BOD1L1 CEP95 BRI3 HK3 RAB27A PIK3R2 ANXA11 DYNC2I2 SVIL ZCWPW1 THBS3 KCNJ2 HIKESHI ATP5MC3 IFNGR1 GADD45A CCNP RGL4 DOCK3 USP32 RHOBTB2 CDC16 PPRC1 LSP1 PTK2B RABEP2 SLA IDI1 PLEKHJ1 CKLF CYRIB EPHA1 PREB DEFA4 SLC7A4 CYP4F2 KIF1C SLC25A3 STX3 IQGAP1 OR8B12 ZNF512B CCDC69 CEACAM7 GPKOW ZNF331 TFB2M TK1 ENTPD2 AGO4 TNFRSF12A DNMT1 IMPDH1 NEU1 RALBP1 NBEAL2 IFNGR2 UNC5B SEPTIN6 CCDC85B BAHD1 NCAPG UBQLN2 BCL11B CYP17A1 NR2C2 CREBRF SLX9 CXCR4 RFX7 MYEF2 ASPH TASL COA4 NEUROG1 TNIP1 C1orf216 SAMSN1 EVPL MAP3K14 TM2D1 MTMR10 SLC25A42 PPP3CA RANGRF IGSF6 MAN2A2 ECHS1 LRPAP1 PDCD2L DNAJC27 NFE2L2 BCL7A TMEM39B FCRL2 FAM76A LITAF DNAJB6 GPR35 SPTLC2 TUBB1 TLR2 FSAF1 PMEPA1 RAF1 IL23A TAF11 GLA C20orf96 GPR152 PNISR SDCBP EDN1 GLYCTK RNF39 LIN7A UGCG SDF2 DNAJC18 CRYZL1 RNF130 CDH24 AP3S1 STARD7 RPL7 DCAF12 TNFRSF17 PROC ESAM C5AR1 SLC25A38 PER1 PLD1 KCTD3 RTF2 YIPF3 EMD GALE CBR3 CKAP4 CREM DCAF7 DHODH RMDN3 DHX33 RHCG TIMCC DKK4 GBP1 CKM AKTIP DEDD2 FCGR3B FBXO31 LIMK2 ZNF428 KPNA5 FAXDC2 MCTP2 ZNF207 P2RY2 FBXO10 CUZD1 FAN1 TRIB2 MARCHF9 VAPA NLRP12 AMOTL2 FATE1 CEACAM6 TXNDC17 GNAZ NUP35 LTB4R MACROH2A1 CHAF1B REXO4 COL17A1 ZSWIM6 USP47 GABPB2 GMPR2 KRTAP5-4 PPT2 SNX27 SRSF9 RALGPS2 BRIX1 PSMC1 TRIAP1 CENPM TMEM183A PAK1 DOCK8 PDYN UBE2D4 ETAA1 CCAR1 LY9 DDIT4L PTPRC HJURP POLR3A CD55 CDC45 RBM27 SLC38A5 RRM2 PRIM1 DDX10 INTS14 PCNX3 COX15 MLF2 LAMB2 TBC1D13 FOXH1 PDE1B USH1G UBE2W CCT7 SMCHD1 ZNF211 SERF1A IL24 PRKCD NDUFA1 SLC28A3 MTRF1 ZFP64 ABCF2 OCIAD1 RACK1 DTYMK ATF7 TNFRSF10A RABL2A RNF144B COX11 ACTR2 ZSCAN12 KDF1 PGLYRP1 RPP38 BOLA3 ATXN1 PPBP TTC16 ERCC4 AREG SORL1 PUS7 NPRL2 RAD51B EIF3I MRPS2 UBE2D3 CDC42SE1 TESC HROB FAM241B PLXDC2 PLPP5 KIAA0232 GPR18 KRTAP5-8 ARPC1B FANCF LAT2 DNAJC3 ZBTB40 POLK TSEN34 GABPA COPRS PRDX6 ACSL1 SPRR4 NUDT16 PUS3 TANK KIF14 GALNT7 RBM42 TMEM192 FBXO38 NCF4 COG6 TMEM242 TOM1 BANP DENND4C LCOR CDC20 YOD1 MCM3 KNSTRN CITED1 C8orf33 KIF2C GNPNAT1 CHRNA2 RNF25 IFRD2 FBXO5 TBP RSBN1 NECTIN1 KIF20A DDR1 MRPL51 CHIC1 TRIM59 ZNF563 LMLN PBX1 RBM17 MINDY1 UBE2L6 PSORS1C2 KCNJ15 MAP2K4 C6orf62 PIP4P2 DMPK EIF2S3 FIP1L1 MYLK MBD3 TCERG1 NSFL1C PIK3C2B CCL5 ELANE STIP1 RIOX1 RPL8 CR1 NLRX1 NRXN1 BTAF1 GSPT2 ITPRIP XPA BACH2 VCX3A MCL1 DYNLT1 DEFA1 TBC1D23 FDX2 PPIP5K2 FANCI CROCC PYGL ERMARD GTF2A1 MBOAT2 HLA-DQA1 SNTB2 H3C8 TSR2 CAB39 LDHA MCU SMARCAL1 MPI OSBPL10 MPP1 MPHOSPH10 OSBPL8 PSMC6 CD79A RASSF2 CFHR1 CLIP1 TSPO ATG101 ZNF256 IMP3 TMEM71 MXD1 CCNY TIA1 NOP56 PLEKHA4 BAGE3 CCDC25 RAB7A MRPS26 PPFIBP1 POLRMT CHRNB4 PMS1 MAP3K2 FKBP5 FLII TRPM7 SLC15A3 SOX10 PRPF40A GATA2 ARL8A PPP1R3B GBA1 DCAF17 ZRANB2 MYL9 SNRPA1 DCAF1 RBM25 MCM7 MRPL1 USP24 RGL2 ROPN1L SCAMP3 LEAP2 DNAH10 RAB40B

Column: pcbi.1000671.s005.txt--OR2T6
Genes (1682): CEP128 HNRNPR PREB PIH1D1 TAF4B POLR3A MCL1 BUB3 PJA1 H1-4 SLC25A38 ZFP36L1 RSL1D1 TBX1 SFSWAP CCAR1 DNAJC24 JOSD1 ASXL1 PPP1R3D TCF7 DAPK2 HCFC1 ARHGEF7 H3-4 ITGA5 S100A6 GPR15LG RRN3 DLX3 SERBP1 ENSA AIRIM TRAT1 CEP72 BOD1L1 GABARAP S1PR1 FBXO4 IFIT3 FAM120A STXBP2 VENTX RPGR NRGN SSRP1 GLIPR1 UBE3A PSMG4 TARDBP GCFC2 RMDN1 HCFC2 MAP2K3 KRT19 UTF1 EID2 TRIM24 SYNRG PVR HTRA3 SLC22A23 EML4 STX3 GBP1 CANT1 CXXC4 RHOQ PWP1 MORC2 TRAF3IP3 IRAK3 NRXN1 MRPL58 RRAGC ATOH1 ZNF581 YES1 SLC35F2 TARS3 HAP1 CUL4A PAPSS1 MGAT2 GJA8 TARBP2 CYTH2 NUP214 GPHRB EXOC8 LUC7L2 KLF12 KIF11 PUS1 CYP2A13 SYT11 CHEK2 H2AC15 KRT3 GIPC1 MBTPS1 CLNS1A INTS2 BOD1 HAUS5 DET1 SOX8 ACTR1B PABIR2 NIT1 PAXIP1 CABP7 ZNF146 MAPK15 BCS1L GPR68 TM4SF5 ANKRA2 COG6 NDUFAB1 TMED3 PPP4R1 MTMR3 CCDC126 NARF PRICKLE4 B4GALNT1 CCL24 ELANE BCKDK DENND5A ANKIB1 USP16 APOL4 NPRL2 OR51G1 RPL7 MTMR1 CDC23 ZBTB9 EYA3 TSEN15 ISY1 CEP20 SNRPE IDH2 ATG9A HCRTR1 KPNB1 CSF3R SCUBE3 CHIT1 OR52N1 TRIM14 ZSCAN12 IL1R2 EMC1 CCR7 FBXO21 SH3YL1 DVL1 SLC25A15 RRAS2 TNIK SART3 GTF2A1 NUP54 CSTPP1 SEMA4C NOD1 TLR6 DBT DGCR2 MTDH UBA2 DNAJC2 TTC19 APOC4 ANO7 SLC6A5 EXOSC8 CEP55 SNRPN TIMM44 HIBCH RABGGTB DHX9 MYLK SPATA1 OTOGL ATP5PO CENPA PARD6G LASP1 BLNK KCNJ1 SPAG9 ASIC4 SP4 THAP4 IFT46 SLC12A4 RAB11FIP1 CES2 MANSC1 DAZAP1 PRAMEF8 N4BP1 NAA15 SEC31A EEF1A1 KRT18 TMEM168 ZBTB16 CD300LB MIDEAS CAMK2D ABCF1 UBE2L6 NAA40 AHDC1 EIF2B4 MARCKS GART SDHA PARP1 HAGH TNRC6B AOAH PCTP KIAA1191 TNFSF14 WDR75 DUSP12 NSUN5 NKIRAS2 DNTTIP2 ATR VASP COX6C BCL11B SLC43A2 P2RY4 NEK8 VPS33B CYCS ZNF25 COQ10A AQP2 ICA1L RPL35 GPR162 EIF3L HLA-DQA1 LRATD2 LRPPRC NCAPG STAT1 LRRC15 ZBTB40 DOK3 JMJD4 C19orf12 CLPX KLK4 PGLYRP1 LST1 TAF3 PYCARD PHTF2 NELFA ANKRD16 YAE1 BOLA3 TM7SF3 HMMR RPS5 C3orf62 CEACAM7 CHMP4A SERF2 H2AC18 DNAJC19 TAF2 LITAF PPP2R2B RTL9 DEFA3 MBP TICRR GMPS WDR33 ESD USP24 CDIP1 HSPA9 RNF113A ATP6V1G1 CYFIP2 KIAA1328 UBE2D3 FAM171A1 AKAP13 ADAMTS13 LRRFIP1 PRKDC ZNF746 GPS1 FAM135A GPR155 TFEB RMP64 TYMP ZNF189 DHX8 SPMIP4 LONP1 FTSJ1 NT5C CHCHD3 ZNF212 CC2D2B ZNF655 CCT7 RTF2 GOLGA1 HLA-E GPR27 FAM20B STX17 DNAJB13 TAF12 ARFGAP2 JAK1 ZBTB24 HMBS ZNF512B PLGRKT FAM86B1 ZC3H7A BIRC3 ZNF529 ATOSB HSP90B1 SFPQ FCAR BCL7A TBC1D10B KBTBD7 AMN CD69 CLOCK CYP46A1 PLPP5 PRKAR2B GCNT4 UBL7 CSNK1A1 WDR89 PNPLA5 RPL12 SNX10 GOT1 ALDH18A1 GPR153 SLC27A5 ERLEC1 ACTR5 FGF14 CGB5 WDR4 THADA RPL3 MGAT4A MOV10L1 RNLS YY1AP1 CDK16 TMF1 HAUS4 ZFAND3 SNAP47 ZNF394 S100A8 TMEM109 RRM2B MED10 HYCC2 RBMX RXFP3 SHOC2 TSLIG3A CXorf38 MCFD2 VMP1 ALOX15B PUS3 HIP1R SH3BP5L ZFTRAF1 IL17RA PCYT2 DEFA4 PXN GAS7 TEX10 FIP1L1 ATP1A1 TNKS CCNQ RGS19 PSIP1 TKFC THRA SNURF DNA2 APBA1 TDRD3 LDHB TUBA1A SSX5 NUMBL TBC1D4 PBDC1 MRPS23 FRAT1 DCAF13 GRIN2D TMEM102 CNPY4 GIMAP1 RAB39B CNIH4 TRMT10C NAT10 C1QB RDH14 CSTF2 API5 FAM43A BAG3 NSDHL UNG HDAC5 CDKN2AIP COA3 EHMT2 GPR183 ANXA11 USP9X ATP6V0D1 TMEM183A TXK RAC1 KARS1 TLR1 RPS13 PFKFB1 SPR MSRB1 SPATS1 CDC42BPG GTF2I UHRF2 PPP1R11 RFC1 BACC1 C11orf24 NIPBL SUMO4 CRTC3 GOLGA3 MICU3 LZTFL1 TMEM42 CD8A DCTN5 CCDC69 SGSM3 TGFBR3 TTC7B SNRPC POLR1C IPO7 ILRUN NUP50 LRRC37B MLF2 UBR2 DDX39A PLRG1 SH2B1 ZNF268 INTS10 FSTL3 AEN GPRASP1 TCF4 G3BP2 SLC25A17 GNL2 NIN HADH SND1 C5AR2 FBXL18 MXD4 VGLL2 USP9Y CCT4 PLAAT4 GPR161 LILRB2 ZNF594 SNRPA LSM1 FAM76A RP2 USPL1 FREM1 SYDE2 MNT PSG5 LAMTOR1 ADH5 WFDC8 PLXNC1 FAM50A NLRX1 HES2 FTO ADGRF3 TAF11 CLN3 BTLA TMEM120A PLEKHM1 PGRMC2 EIF2B1 STRAP BBC3 ELAC2 GNB2 NUP188 PPIH ZNF711 RABGGTA TTC14 PCGF5 PRKACA C1QBP RARS1 MNAT1 ZDHHC8 RHBDL2 MADCAM1 SNX1 NME6 EYA2 MBNL2 KNCN NAA16 MTOR NOTCH1 TIMM22 NSUN3 DDB2 NFE2 PHF2 KDM6B HUWE1 DHX34 PURA TRA2B ERCC5 ZMYM6 MTO1 SLC35B2 MAN2A2 LTF AGPAT5 TRMT11 ACTR2 RPN2 IL1RAP LRRC41 LMOD1 GPR142 GTF3A CCDC150 C1QL2 LRRC25 CILK1 HOXA2 ZNF614 PRSS2 AK8 AURKB PCDHB16 TMEM150A CEP192 NR6A1 DDX10 NOL11 AKAP1 RNF151 PPP3CC SLC35A4 CDC42SE1 ASPRV1 TAF5L EXOSC10 NAE1 CGN SLMAP TBX3 OR10H1 SMARCD2 SLC25A6 ETAA1 KLF7 MRPL22 MAN1B1 FAR2 PMS1 MYEF2 RPAP1 CHMP7 SLC35A2 POLG NOC2L PLCG1 ZNF598 BANP SYVN1 KIF2C CDYL SMARCAD1 SLTM DHPS BRI3 CDC25B SKI FBXO38 PRKCD CUX1 KIFC2 CARNMT1 PPIB AP4E1 PPIG SNRNP25 INPP5E SERPINA1 SOX21 ZZZ3 NCF4 INO80 SLC35A1 SHB SNTB2 CEBPA PIGY DENND11 PPAT ANAPC10 MAEA DDX6 SULT1A3 ECI2 IL27 GPR173 CTNNBL1 MYO9A HABP4 MITD1 MRPS7 DMBX1 JDP2 BPTF PSAP XPO6 ZNF573 MME NAA35 HS1BP3 DRC3 ANTKMT SLC39A4 PEX3 SBNO2 PEX11G SYPL1 CDC34 KRABD3 ZNF106 SDF2L1 DGCR8 TMEM126B STAB2 DPH7 TMEM132A RAB3D TRMT13 STK25 TRIP13 EOLA1 RNF130 ZNF285 RASSF4 MIS12 MTR TFB2M PCSK5 EDC3 ARRDC2 ZNF569 SPMAP2 GORAB ARL11 TSNARE1 ILKAP ANKH EBF1 ANKEF1 SYT5 DCTD PRRG4 ACAT2 TET2 BCORL1 NUP210 FOXE1 UBIAD1 TMUB2 SRA1 FUCA1 TSPAN17 SYNPO GTPBP4 CCDC14 PRP4K MPG RIPOR2 GPN1 ABL1 HNRNPH3 SLC7A6 TMEM94 TRIM68 NUP160 TNFSF9 GGNBP2 IFNL2 DDI2 AHCTF1 PLEKHG2 MAML1 DHTKD1 SLC38A1 ATP5MC3 ZSWIM6 CNOT6L VMA22 DHX30 SLC25A22 MTERF3 IL1R1 SMAP2 STK39 POLR2B ZNF263 ESYT1 PPTC7 RPF1 KLC3 MICAL2 PSEN1 FLOT1 DNAJC9 NPM1 SCAMP3 TRIM44 MMS19 PUM3 WRN STX18 KLK6 DOCK9 SETX MIDN ZBED4 NLRP12 TMEM167A DCAF1 GABPA ORM2 TMEM71 NFAT5 NDUFS5 IFI30 FXYD2 FKBP5 GALT SPNS3 ARPC3 RPAIN RTCB SINHCAF BRIX1 NOP10 COPZ1 TIMELESS NFE2L2 RAB7A SLC25A25 ABRAXAS2 HDAC1 TRPM2 GIT2 POLD2 CXCR5 HEATR1 GDE1 TMEM128 WDSUB1 DPYSL5 SPRN SPI1 GPATCH11 RPL5 LTB SGTA SLC38A5 TMEM182 RNF19B ZNF165 UBE2B TMEM263 DDHD2 SNRPB ADAMTS15 ADGRG1 SKAP2 PF4 TBX10 FAIM NAP1L5 RPL23A RPL22 ARHGAP6 EIF3K DNMT1 TBXAS1 ZBTB41 PRRT3 FASTKD4 CRBN PLEKHA3 PLEKHO2 HCN4 COL17A1 FBXL8 CD200 RAVER1 SHCBP1 TIGD3 MBOAT2 SECTM1 LANCL1 HPS4 UGT1A4 IFI35 NFKBIZ GSS PCDH18 CHCHD7 SMARCB1 APBA3 UFL1 FYN STRN3 NSRP1 MYC NEURL1 GGCT RGS14 HACL2 KIF1B RBBP7 ITGA6 PTPRA ECHS1 MICAL1 CGB1 SRSF7 BICD2 CFH ETV6 CHCHD6 TTLL10 APEX1 ZNF550 ZNF34 WFDC3 TUBA1C CEP295 GNL3 HIPK2 HNRNPA2B1 XPA SAMD11 SLC45A3 SLC38A8 ZNF18 RPL14 MRPS21 SRSF10 RBM6 FNDC3B CUL1 TBL1Y FASTK CREB1 KLK14 ZNF133 KIAA0232 SIRT5 DDR1 ATG4B TMC3 ABCC10 ZRANB1 IL6R MCRIP2 PTPN9 CFAP97 AIMP1 FOXK1 TMEM203 ZNF485 TFAP2D PKN2 CCDC91 PEA15 MYO6 CTNNB1 PDHA1 ZNF428 NDUFAF6 FCRL1 HOXB6 NOB1 TRIP11 PIGG CCNJL SPC24 C6orf62 THYN1 NXT1 PTPRK MYCBP2 METTL13 PHF10 ALX4 SERPINB12 RRP12 PTGDR2 ZNF236 IFT57 KLK15 PPP1R27 MEFV ARHGAP9 RBM26 SYNCRIP SNAP25 FAM171B KMO PDCD2 DMAP1 MS4A1 SAE1 ELFN2 GIMAP6 ALKBH3 VRK1 ACAA2 ABHD5 COBLL1 COA6 BANF1 DEFA1 ATP2C2 LRRC3 ATRAID WBP11 KIFBP SPATA12 CSF3 TREML2 OXNAD1 PPARGC1B RNF125 TMEM14A ZBTB39 WWC3 NDUFB8 ICE2 STAT3 P2RY13 ATXN10 IL7R SCOC SZRD1 CLK2 C3orf49 ATMIN KCNN4 LANCL2 S100A13 RPL36A AMOTL2 CDK5RAP1 FLOT2 LILRA2 EXO1 PRKACB DNMT3B IQSEC1 MTRR XKR8 ARAP1 BTNL2 PIAS3 ATRIP CR1 SLA TPST1 GSDMC HIGD2B ATIC C1orf216 MRPS6 TASP1 SZT2 TOP3A ZNF827 SERF1B MED11 TBC1D31 PIP4P1 ESF1 TEX44 RPUSD1 SMAD3 SMARCE1 PRMT2 NEMF ETV4 JOSD2 GPD1 PTPRE GRB10 KRT6A HSPA1A UTP3 PANK3 MCM3AP ROGDI DOCK3 SORL1 ENOPH1 BANF2 NMRAL1 SF3B3 ARID5B GLS2 UPF1 CIAPIN1 RADX FXR1 MGRN1 PHC2 VSX1 PXDC1 PNPT1 CD79A NR2C1 MLYCD ADGRL1 PRDX6 SCRIB METTL25 PARD3B EPM2A PWWP2A CMAS NFIX ACP4 CDH23 YME1L1 TMEM134 BYSL FUBP3 ALG13 OAZ1 CACNA1F MMP8 PRPF4 ALPK3 SLCO3A1 SOD1 APH1B GMCL1 EEIG1 TOP2B TAOK1 LYRM7 CLSTN1 SMARCAL1 RXYLT1 NOC3L SFN CAMK1G LGTN MAP4K4 WTAP CBARP RPS18 KDM7A RAMP3 APOO PAK1IP1 MTRFR LTBP1 PPIP5K1 LATS2 ELP1 RARA PCYT1B ARSL SENP8 LCAT EEF1B2 GML VPS52 UXS1 PPP4C NCAPD3 MAGOHB PARD3 SLC38A10 RBPJ ZMYM4 ORC6 SUCLG2 PCBP1 SH3GLB1 ELMO1 CRY1 WAS CRTAC1 ACTL7A EIF1AX OTUD3 NFASC SPG7 OSBPL10 GSX1 UROS ZNF383 C1orf52 PSMC5 MAP3K2 SRSF8 BEND5 MTCP1 RPUSD4 SSTR4 SLC25A44 ZNF331 BUB1 TARS1 SIPA1L1 PRKRA SREK1 PRDX2 TRMT6 TMEM79 APOBEC3D ZBTB5 LIMK2 CNOT9 TCF3 TONSL ORMDL3 STX11 DLC1 NPLOC4 PRR30 SACK1G OXSR1 ENPP7 PRELID2 NCBP1 PXMP4 C1orf35 KIAA0319L MTPAP TGDS ACP1 FNTA RPS4X ARHGEF2 DDX21 TNRC6C TNFSF10 LRRC58 KIF4A PNOC ZNF280D SACS PTMA HOOK1 PDRG1 EEA1 JCHAIN MAP3K12 CNOT1 DEFB129 SPANXB1 DDB1 ZNF574 RNF141 MAP3K3 SPRR2D PMEPA1 NSMCE4A RPS3A LRBA TRUB1 FCGR2A UBL3 GYPC EPHX2 FLT3 TUBA3C CWC27 AGTRAP CHRND DGKQ IFT52 TPRG1L EIF3A TTC3 ZMYM2 STIM1 FFAR2 ALG6 PORCN CSF2RA GTF2A1L RRP15 MRPL1 PTCD1 UTP20 IFNGR2 CPLX4 SFT2D3 ZNF706 SFMBT2 DSC2 ABLIM1 TIMM9 NUP62 TYROBP TP73 POMGNT1 POLR1E CCT3 ZNF552 MRPL40 FAM194C PHF6 ZNF232 LAIR1 ZNF507 RPL7A SERINC3 KIR2DS1 PATZ1 EIF3F ZNF518B ZWINT YPEL3 CDCA3 SLC15A3 UBP1 SLC25A10 CEACAM6 GARRE1 SLC22A15 THUMPD1 PSENEN METAP2 MDC1 NIFK SMN2 PRAMEF2 MRPS24 CLRN1 RASSF2 DRG2 ZNF148 IFIT1 CDCA7 KBTBD4 SMN1 RPS26 PRDX1 CARD11 CD40LG CFAP298 UPRT KLHDC1 ITK C12orf57 KMT2E DTNBP1 EIF2S3 P2RY2 RPL8 RCOR3 CSTF3 CCL25 TCEAL1 ZC3H8 PSMB9 UCKL1 GPALPP1 CCDC120 MACROH2A1 TBP UBE3C MAGEH1 KLF3 TET1 SNU13 DIP2A SLC2A5 ZNF343 BLTP1 ATF7IP2 SDS MRPS30 BDP1 DDX50 FBXO31 BCL6 RGL2 AGPAT4 P2RX5 GIMAP7 OFD1 KRTAP5-9 SPOPL TIMM50 HCFC1R1 YLPM1 GPR137 ZNF600 PLEKHB1 MOB3A MED27 NUDCD3 KDM4B PPP1R18 MGAT5 LILRB3 ALKBH4 CFP BACH2 PLSCR3 GTPBP3 SUN1 CDC25C CHMP2A FPGS EDA2R DCAF7 CSF1 MTA3 RANGRF TMEM192 PIGH PLEKHG3 PYCR3 IVD NDUFB9 EGF SYN1 PPIE NELFCD NCOR2 C5orf24 MTA1 SRP68 ZNF92 PSMA7 TECPR2 SNUPN TANC2 DCUN1D4 REPS2 TMEM245 LILRA6 APAF1 KISS1R ZC3HC1 RPL23 CCNL2 DDIT3 ULK1 AURKA ZNF512 EED MLLT11 ZRANB2 REXO2 SLC66A3 BLOC1S4 NR1H2 ZNF280B SMCHD1 RNF24 URI1 ACBD6 TOLLIP UFSP2 BCL7B OSTF1 ZCCHC8 MARF1 RSPO2 SVIL PLXNA2 ZSCAN26 NPHS1 PRKCH TFE3 MTX1 RFLNB RALGPS2 SLC28A3 SP1 ICOSLG MTF1 KCNG1 APOA2 PRPF19 MCM2 SIRPA CETN3 DDHD1 TRO C9orf78 AK9 TKT RPL27 SNX29 MAPK8IP2 INTS13 IARS1 GRID2 TBC1D13 MAP1B DDX1 NKX6-2 EIF3B CGB8 NARS1 GLT1D1 LCK SMPDL3B FAAP100 HTT TSFM ICMT IER3IP1 WDHD1 DGCR6 EHBP1 ALDOA ERH IVNS1ABP CDC20 DGKI NFAM1 MDH1 PCK2 PDE5A WDR7 ZMYM3 BANK1 IGLL1 MOSMO CDC37L1 NDUFAF4 H2BC14 MMP28 ADO TECR RRAS INSC ZFYVE9 HAND1 ZNF721 RNF10 VPS36 SRSF11 ISG15 AKIP1 CBX5 PCYT1A EIF5B SNRPA1 TARBP1 IPO8 CREBZF REXO4 TRAF4 GOT2 SLC25A26 PDCD11 CAD NUDCD2 OCIAD1 PPRC1 TOP1 SEPTIN6 E2F3 TRPV2 DHX37 IFT80 UBE2W NDUFS1 SCFD1 CDC14A RPRD2 PROSER2 DOLPP1 ARL4C ZFC3H1 HLA-DOA POC1B RNF144A TRIB2 LYSMD4 CACUL1 ACTL6A MGST3 RPUSD2 CKAP2L TCTN3 COMMD7 HVCN1 RIOK1 MC5R KCNH1 ACOT8 SPOCK2 TMTC1 PHOSPHO1 LTO1 FMNL1 RAPGEF1 FASTKD2 YIPF1 ACKR1 ATP11C LAMTOR5 ZNF22 MPV17 CMTM2 ACSBG1 WDR12 STOML2 RNFT1 N4BP2L2 CTBP2 MLXIPL HSPA6 MRPL9 DYNC1LI2 DKC1 PLPP1 FBL RDX HOXB13 TFAP2E FTL G6PD UBALD2 TMEM229B ANAPC1 FUBP1 MRPL48 HNRNPA1 RAI1 OSBPL7 PLEKHO1 HLTF FAM47C PLXNB3 LMLN TAC4 IRAG2 NCBP2 CERS6 RRP8 PPFIA4 VEGFB PHB1 STIL NOLC1 EEF1G ALOX5 CEACAM8 LYNX1 RAD17 CASP8AP2 HINT1 IFITM2 FAU NEFM MFSD12 TTBK2 GNG4 ITIH4 RPL3L TUBE1 AZU1 DDX47 TMEM259 RHCG PTEN LAT2 BCL3 THAP11 PIK3IP1 CRYBB3 EPRS1 PPP1R16B SPEN S100PBP TRRAP CIDEC UBA5 KRT35 TGFA SHQ1 DNAJC11 TMEM62 RRP1B SELENOW RABL2A MRPS5 AGXT PPP1R12B HSPA8 MTX3 UBE2J1 REG3A COQ4 PPP2R5B HTATSF1 IQGAP1 ZNF85 TRIAP1 ZNHIT6 PRPF31

Column: pcbi.1000671.s007.txt--SETD1A
Caption: fasted and fed DBNs consisted of 1125 and 1290 inter-slice links (listed in Supplementary **Tables S3**)  Inferred inter-slice causal links in the fast blood Dynamic Bayesian network.(0.02 MB TXT)  Click here for additional data file
Genes (847): ECHDC3 CTSB C4BPA PDE1A DOCK5 DCP1B AIM2 LINS1 SEMA3G CEP89 ABHD17C PRSS27 PER2 MYBPH CPLANE1 CMKLR1 GPR34 FDXR GPR146 PTF1A FCRL3 COL4A3 HSD11B1 ZNF658 RNF2 SEPTIN4 TMX4 ZNF420 CDH26 PLEKHF1 LIN7C TTC39B COL6A1 LPIN2 ARL17A LGALS12 RGPD4 KLHDC4 TSHZ2 MATR3 TMEM176B SIX6 AMIGO2 GOT1L1 RCOR3 APOBEC3B CELSR1 RAD54B UROC1 MRPL44 UTS2 TRIM51 CES1 TOX4 MSRB2 GAL3ST4 FAM20A WLS NAPSA RFESD LRRC56 IL31RA PDE3A PFN2 GSG1L TNFRSF12A HIP1R TLCD3B AP4E1 KCNQ1 JCHAIN FGD4 NRAP OLIG2 JAK2 NOD2 PFKFB2 PATL2 IL10 TFCP2L1 CD83 ATOH8 SH3PXD2B F7 FCGBP DENND2C HOXA3 TUBB2A SIGLEC5 TIAM1 ASRGL1 H1-2 ZNF83 CRHR1 HLA-DRB1 SDK1 AK3 PCDHGC5 TMEM63C ZNF566 APOBEC2 FAAH2 ZNF502 GSTT1 HOMEZ UPK3A VILL DAAM1 DOCK3 OASL C1orf50 ZP3 S1PR5 RBM45 CISH KIF13A TNFAIP6 SLC1A4 FOS ARNT CTNNA1 CHGB ATP23 RNF13 SNTB2 NME4 PXDN PPT1 ATAT1 ABCG1 NEBL UGGT2 MRPS18C BAIAP2 DAAM2 PAPSS1 HOOK1 EMP1 SGPP1 RNASE2 HRK APOL2 TNFRSF25 ADARB2 XRCC1 FKBP5 SORCS3 ZNF20 CASQ1 TMEM184C ZNF266 DHX57 RAB20 NPM2 AIF1L SBF1 IRAG1 ITGA11 LAIR2 ENOX1 ACAD10 THOC3 ZCCHC24 LZTS1 ZNF532 OCLN CDR2 BDH2 SREBF1 MTUS1 PCDH8 KBTBD7 PPFIA2 WDR17 HSD11B1L MEGF8 UBE2L6 ZRANB2 USP22 CARD19 MYOM2 VIL1 RAB3GAP1 CD68 PPP4R4 ECRG4 AMPD2 OLFML2A MAGEA12 HAUS4 TMEM147 VSIG1 TMEM198 ALAD SLC22A16 HIP1 CAPS NRL POU2F1 HPCAL4 KCTD9 SULT1B1 CHURC1 PEX11G RBM42 BLTP1 ERMN HLA-DQA1 SPINK2 PPP1R3B NDFIP2 FGF13 RRM1 SMAP2 CYTH3 NT5C2 USP36 CLCN2 CCL4 CD1C SUPT3H PLCL1 WHRN VIPR2 VSIG4 FAM171A1 KRT1 LRRC8E GSDMA CDC14B ACER3 GEM NLRP3 PARVA TRIB1 TNF G6PC2 SLC25A41 CXCL16 ABTB2 CYP26B1 TAPBP VNN1 DGKE ZNF334 AUTS2 ZNF493 COL5A3 SYNJ2 ELFN2 SPATA20 BEGAIN CLRN1 INTS6 CGNL1 RAD52 CYRIA DPF2 MAP3K19 TEAD1 CRYZ CCDC170 FAM13B YPEL4 CLEC4C ZFP57 FA2H EIF5A2 CNTNAP2 NTSR1 DPH5 CD34 HOXB2 ABTB3 PPP1R16B PLEKHH2 SCD5 GPM6B ZNF512B TCP11 ADGRL1 EP300 ACP5 LYG1 HTRA4 PYGL HECW2 NAA50 PLAAT3 HLX TMEM273 HOXB3 ADAMTS4 ZNF333 LRRTM2 REM2 INSR SLC35G1 OTUD7B IFT172 CST5 ZNF503 TRIM4 FYTTD1 DCLRE1B MYADM TANC2 BCL11B BTNL3 GAPT LUZP1 CPT1B DLD KBTBD6 DDIT4 SLC2A14 MASTL PPP1R15A LEP PILRB DYSF ACP3 HLA-DQA2 MUC5B SLC22A5 CIMAP2 NECTIN2 QRSL1 CD300C TTC16 THEM4 CCL17 PLA2G4C FGFR2 P2RX1 COL4A1 APOC1 TAFA1 GDPD1 RRBP1 GRHPR HK2 CLHC1 SDK2 CENPK PSPH HSPA12B IFNLR1 OXCT2 SLC14A1 PADI2 CASP8 LGR4 PLB1 LRRC27 FGF14 BAMBI LDHB CFH PPARG XKR3 POLR2J CCN2 GSN SPRY1 PRSS35 NMT2 ANG OLFM4 APCDD1 CAPG GLYATL2 CARMIL1 SLC29A1 TTC12 C2CD3 ATRIP LARS1 SELENOP KRT73 LYSMD3 TNFSF11 PANX3 RNASEH2B COL6A3 TTN CMPK2 APBA2 CD28 ACAT1 USF1 TMEM45B CA2 ZNF205 FLT3 TAF9B FUT3 JPH3 EPHB4 INSM1 SYT2 CCR7 SNX18 B3GALNT1 TIGIT FOLR3 LRRC39 NLRP2 IRAK3 CACNA2D3 ZBTB16 AKR1B10 ZNF608 CPM SLC67A2 IL12RB2 KIAA0319 CHI3L2 ODAD1 KLF8 SMCO4 PPFIBP2 WDR43 LILRA5 ACOT2 BANK1 IL1R1 VSTM2A SNAP91 MAP3K2 FBN2 SEMA4A EEF2K ZNF415 IL6ST KCNK17 CCKBR ZNF660 LBH HPS6 SUN2 CYP27A1 XCL2 IFI16 PFKFB1 GSTM3 PXYLP1 TMEM9 MCEMP1 ZNF516 JUP GK5 ZNF471 SORBS1 CDC42EP3 IQSEC3 N4BP2L2 DEFA1 NINJ1 TMED6 PFKFB4 ABHD17B PRSS21 NDUFAF1 CCR9 MAPDA ZNF354A STAT6 FAM135A CFD PCGF3 PHKG1 FAM167B PNMA8A TNNT1 KCNMB4 UNC5B BAZ2A C3AR1 SLC47A1 GM2A RGCC CITED1 CCR1 STAG3 TCTN2 SERPINB2 TBC1D16 FXYD6 VCAM1 GSTM4 MYCBPAP SCN3A KYNU NAAA CRIP2 DOCK7 LPAR3 IPO11 ENC1 RUNX2 SP3 POT1 ADAMTS6 TMTC1 COL3A1 DQX1 CHST13 ANGPT1 NOCT MYO5C RPH3A COL9A3 ZNF257 SLC9A3 BLTP3A GJA4 FKBP7 GPER1 MRRF CIB3 EFHB ZNF679 KCNK10 FNDC5 RPL38 CKAP4 CNKSR3 COL26A1 CPLX1 PPARGC1A SNX22 CLEC5A LDLR DHRSX RNF216 ALDH8A1 TMEM171 CAND2 CLEC12B MUC1 RFNG SKAP2 LRRC52 TAS2R10 CENPN FBLN2 LRFN5 FTCD LDHC TRIP11 MAK16 GRHL1 PTPN2 TENM4 BPTF RASAL1 FMNL2 HAS1 USP31 SLC7A3 HOXA4 DIPK1B TYW2 INHBE MYT1 BHLHE23 MYEF2 DPY19L3 HSPA1B MCC NKX3-1 PIK3R3 DOCK9 BHLHE41 VPS41 FCGR2B CD9 SPAG9 ABCA13 LRG1 CLTA JUN HCN2 TPBG HSD17B13 NACAD TNFAIP3 PRDM8 PRR29 HBA2 GRB10 STK17B RAB6B COPZ2 ACACB EN1 CLEC12A ATP5PB HDGFL1 ACBD4 NDUFV3 SCAPER TPCN2 OLAH PRMT6 KCND2 CAMKK2 PCDHA3 SPP1 USP9X WEE1 CDO1 PCDHA9 BPI CTAG2 PATJ MAN2B2 KRT5 LILRA3 NT5E CBR3 ARRDC4 CCL8 HLA-DRB3 CTDSPL CPNE2 SLC22A4 H6PD PCDH7 RGS16 FUCA1 OLFM1 PTGDR RAB11FIP1 VXN ZNF573 LILRB5 SLC8A1 SIRAL2 TET2 ERAP1 ITGB3BP LNPK PPP1R12A XCL1 SAP30 ACSM5 HBEGF IFRD1 ZNF534 GP9 NMRK1 ST14 CLEC4G MS4A3 DSC2 AKAP12 ERLIN1 GCNT2 ANKRD28 TAFA2 TUFT1 ATP7B PLEKHB2 COPG2 PKNOX1 LHFPL1 TLCD4 PTGR2 RPRM IFT56 STYXL1 ERFE GKN1 EDNRB RPL28 DNAAF11 ZNF185 PKD2L1 CD200 ANP32E CD36 MSANTD4 FSCN3 RASL10A RPF2 CLN6 FGD5 RGMB HAS2 TLE2 PHC2 MYH3 NUDT2 TSGA13 AZU1 CTAGE1 BCL7A PTPRM PTGFRN NABP1 CD19 IER3 SLAMF7 WDR93 ANGPTL2 ZNF366 FSHB CXCL10 PKD1L2 LPL TRIB3 VASH1 FBXL13 SIAE VPS29 SCAMP5 IL18RAP SLC22A12 HDAC9 ABHD12 ST3GAL2 INA BBS2 MAPT GBP4 DGKK KLC4 B3GALNT2 LHX6 C1orf53 MSL2 TIGD7 MYLIP WDFY3 IKZF2 ZNF514 CD79B FAM89B PI3 CCL3 IMPA2 GAREM2 ACTA2 GSTT2 ACVR2B APOLD1 TRAF6 WDR41 STMN3 RNASET2 ZNF426 SLC6A2 COL23A1 ST3GAL6 FADS2 EREG LTF CD180 DYNLT3 DMBX1 IFIH1 WDR4 C14orf132 HOXC5 RIPK4 MME THAP2 RPGRIP1 COLEC12 SPON2 AMFR TUBB6 ARHGEF17 FAM167A CD55 IRS1 RABEP1 COL18A1 GSDMB GNB4 ACTG1 CLTCL1 DISC1 RASGRP4 CASK HLA-DRB4 SLC7A11 RIC3 CACHD1 MAPK8IP3 FAM241B AGR2 ITLN1 PDE8B ESAM PRMT2 STEAP3 ISL2 ZC2HC1C TOX2 MUC19 CBX3 N4BP2 LCE3A APCS NBEA HSD17B6 SCN4B ZNF74 SDC4 BOC DDX3Y SNAP29 FHDC1 BAALC ACCS KCNE3 MCFD2 MPZL1 JAG1 RCAN2 LILRA1 FAN1 ADAT2 SCGB1C1 STXBP1 CLEC10A MED12L TSPAN2 DSEL MYCN PINK1 LIPA TRAFD1 CXCR5 ITIH5 KCNJ4 ETV7 TMC8 BRD8 IKZF1 PERP CRCT1 IL2RB CUBN

Column: pcbi.1000671.s007.txt--SETD1A_1
Genes (936): SLC22A5 FA2H SORCS3 PDHB ZNF205 PRSS35 CTAGE1 CPT1B TNFAIP6 HBA1 ANKRD28 AMIGO2 DOCK3 BOC GP9 CCL3 HLA-DQA2 CIB3 DMBX1 CDK5RAP2 SLC2A14 MYCN PDE8B TCTN2 HOXC5 AGO2 RRBP1 GNG7 MAP3K19 MYEF2 CITED1 HLA-DQA1 USP22 WDR43 RAB6B POT1 ANKRD35 TENM4 PRR29 MUC20 S100P NTPCR TFCP2L1 IGHMBP2 C1orf53 GSTT1 RPL38 BLTP1 IFIT3 SACK1D SPRY1 PSPH TSPAN2 OLFM4 SELENOP ERAP2 SKAP2 GKN1 GSDMA INA GPR34 HOXA3 CTDSPL ALDH8A1 ZCCHC2 ADGRE3 HOXB3 PTGFRN HOXA2 PXYLP1 CLCN2 CD68 TMTC1 EP300 FGD5 CLEC4D KLRF1 CNKSR3 HAS2 VASH1 ZNF333 ORMDL1 MUC1 LILRB5 PATJ NDUFAF1 SCAPER TRIM23 PFKFB2 HDGFL1 AGR2 TAFA2 SNTB2 MYCBPAP KCNMB4 WLS JUN LPAR3 LYG1 BAALC RNASEH2B HRK PLAAT3 DOCK5 C4BPA SLC7A11 AP4E1 PRSS27 RAB20 CD83 ZNF502 FOLR3 CARD8 OXCT2 TMC8 LGALS12 PKN2 FAM167A CLEC4C BTNL3 TYW2 PATL2 ZNF20 MYBPH WHRN APCDD1 NOD2 DPY19L3 SLC24A4 USP31 RBM42 FAM135A HSD17B13 GSN SPP1 ZNF74 OLIG2 HLA-DRB1 LRRC27 PIK3R3 IRX4 PFKFB1 TBX21 CHGB ATAT1 RPS14 CDKN1C ZBTB11 RPL28 MAK16 CUBN CCL8 TIGD7 ACCS ZCCHC24 JPH3 FXYD6 ABTB2 COL26A1 NMT2 CEP170B MUC19 CASP8 PTGR3 AMFR MUC5B ADK LEP CCR9 IFT56 TOX2 ANGPTL4 KCNK10 KRT1 APOBEC3C TIAM1 MAGEA12 INTS6 GOLGA8A KCNQ1 MTUS1 NRAP ABCA13 IFI16 MED12L SAYSD1 HLX ITIH5 TSHZ2 ACTA2 ZNF566 DENND2C NT5C2 OLFML2A MRRF GIMAP1 CGNL1 MCTP1 ZNF608 PMEL WDR41 CD300C HAS1 CCN2 STX2 COLGALT2 RPF2 ROBO3 CELA1 KCNK17 SREBF1 ERO1A HLA-DRB3 NDUFV3 H1-2 ZNF415 CLHC1 WEE1 PLCL1 MRPL44 IFRD1 HLA-G KLHDC4 FAN1 SCGB1C1 MYADM LRRC8B TMX4 LSG1 SDC2 TNNT1 PLEKHH2 IL10 GAREM2 ACSM5 NFXL1 QDPR POU3F1 CLEC12B CD36 NTSR1 HSD17B6 PKNOX1 SLC22A16 ANGPT1 IL12RB2 MAPK1IP1L DSEL NPM2 SUMF1 RAB11FIP1 LNPEP SPAG9 MOSMO KNSTRN BEGAIN HOXA4 LRRC52 SPATA6 FAM171A1 IL31RA LRRC23 ENC1 SYT2 TMEM171 LGALS2 CA2 B3GALNT2 PCDHA9 CFH PNMA8A CALHM6 FADS2 POU2F1 GZMA MYOM2 KBTBD6 HSPA1B CTNNA1 MAN2B2 COPG2 CD19 UNC5B UROC1 PER2 VIL1 GRHPR C1orf50 SRXN1 PPFIBP2 ELP2 DYNLT3 EMP1 COL6A1 TRIM51 ZNF660 WDFY3 ACP5 TMEM9 GJA4 AUTS2 LUZP1 YPEL4 APOBEC2 ZNF471 ERMN HBEGF MAPT TRIM4 PCLAF TRAF6 TMEM147 IPO11 SLC7A3 CEP89 LRRC8C ACOT2 IL6ST DFFB DCLRE1B C14orf132 GDPD1 BCL11B TBX3 PARVA RNASET2 LPIN2 COLEC12 STYXL1 COPZ2 STEAP3 ENOX1 OTUD7B ADAMTS6 PRMT2 TEAD1 F7 TIPRL GMFB CCL17 UTS2 ZNF83 ODAD1 CENPN LILRA1 CLEC4E PCDHGC5 LIMK2 AP4M1 TCEA1 CHST13 DHX32 CXCL16 LHFPL1 PTGR2 NT5C3B IRF5 H3C4 SDK2 ATP7B BLTP3A LGR4 HTRA4 SLC67A2 SPON2 PPARGC1A C3AR1 UBE2L6 FAAH2 KIR2DL2 TCP11 SEMA3G AIM2 TET2 CARMIL1 TAF9B ARRDC4 TANC2 TUFT1 ETV7 COL4A1 ZNF37A CBR3 DQX1 FGF13 EXOC6 ANKMY2 AKAP12 ZP3 AZU1 SDK1 COL3A1 MAPDA SCN4B FGFR2 COL6A3 VSIG4 HPS6 ZNF354A PDZD8 SLC22A13 GBP5 CFD LDHC DNAAF11 MCC SDC4 FKBP7 TSGA13 TTC28 PDE3A EIF5A2 CLEC12A DDIT4 LARS1 HSD11B1L SCD5 IGFLR1 COX7A2L EZR ARG1 ASPNAT MSRB2 FUCA1 FUT3 LGSN FKBP1A SLC6A2 LRFN5 LRG1 RIC3 RFESD DAGLB COL4A3 FOS COL5A3 TREM1 TMEM198 CMKLR1 CDK14 HSD11B1 STK17B STXBP1 CNTNAP2 XCL2 SERINC2 ZNF493 CCR1 ZC2HC1C ADISSP SORBS1 P2RX1 HAPLN3 ZNF658 UBE2O PILRB APOBEC3B RPH3A CRYZ RBBP5 ECHDC3 BHLHE41 IER3 SH3PXD2B TMED6 HMBOX1 ZNF503 PPP1R12A PDE1A PEX11G PINK1 CLRN1 CRIP2 CARD19 MRPS18C SLC22A4 CXCL10 PLEKHB2 EPHB4 SMDT1 B3GALNT1 UPK3A FHDC1 ATRIP LSMEM1 TLCD3B CLEC4G CHI3L2 INSM1 YOD1 TTN CLEC5A SHKBP1 RAD51C KIF13A NSUN2 CD1C BRD8 OSBPL7 ASRGL1 FKBP5 TPCN2 NT5E DGKK DDX3Y ENOPH1 CTAG2 IFT172 CRCT1 TIGIT IRAG1 SUPT3H GRHL1 SLC25A41 XRCC1 ERFE STAT3 HLA-DRA PSRC1 ACAD10 TMEM63C TOX4 CPM NKX3-1 SLC47A1 ITGB3BP PTPN2 RPRM POMZP3 ADCY9 ECRG4 NQO2 OLAH IRS1 RFNG EREG SLC38A1 RAD52 ATOH8 LAIR2 ZNF257 CD55 N4BP2 NME4 PANX3 UBA52 FGF14 ZNF366 IKZF2 AIF1L SIRAL2 SBF1 GPR146 CAMKK2 SERPINB2 NACAD ACER3 NAE1 ZNF66 ZNF426 HIP1R HAL CCR7 TTC16 ARL17A HDAC9 KCND2 ADAT2 ZNF512B NOL10 LRRC37A KLHL5 MT2A USF1 FSCN3 OLFM1 THOC3 SANBR HAUS4 PTF1A DGKE WDR4 CPNE2 ACTG1 ST3GAL2 LPCAT2 GBP3 GCNT2 TPGS2 SPATA20 SLC12A7 B3GLCT RNASEL PRDM8 CD180 EEF1AKMT3 CYP26B1 RGCC CLEC10A MASTL CACHD1 FMNL2 ABCC5 GPR160 TMEM176A ALAD ACACB NLRP3 VXN OASL NBEA CXCR5 C2CD3 GSR MATR3 NEBL PPP4R4 SLC22A12 AMDHD1 ZFP57 NMRK1 PPP2R5A RNPEP NAAA SYNJ2 CLN6 LZTS1 PPFIA2 BAIAP2 EFHB RCAN2 ARHGEF17 FBXL13 XKR3 HOMEZ CHRNA7 TMEM176B ATM LEPROT THAP5 PFN2 GNAI3 BTNL8 PHKG1 KLF8 ALDH16A1 PI3 MDGA1 DCAF4 ZNF532 FAM20A JUP VILL TSGA10 CCAR2 STAT6 THEM4 WDR93 NECTIN2 SNX18 LRRN1 PERP PADI2 VIPR2 SIAE ITGA11 TEX35 HLA-DRB4 POLR2J SMCO4 APCS TRIB1 TAFA1 SNX22 CD9 IQCE PM20D1 FNDC5 HK2 TTC12 ST6GALNAC1 IL18RAP CDH26 RAI14 CAPS METTL21A ATXN3 NXPE1 SCAMP5 JAKMIP2 NUDT2 DAAM1 ITLN1 GK5 LDLR BAMBI ZNF516 PHC2 SLC25A29 ERMAP ESAM PPARG LCLAT1 ARNT CISH TP53I3 PCDH7 HPS1 MS4A3 PITRM1 CCKBR FBXO28 LNPK SETD9 SLC34A2 RASL10A PKD1L2 DIPK1B CDC42EP3 LCE3A VCAM1 TMEM184C MPZL1 VSTM2A HELZ KRT5 COL18A1 RNASE2 DDT PLB1 DEFA1 PPP1R1A GSG1L IFNLR1 SLC29A1 SNAP91 STARD3 COL23A1 LILRA5 BBS2 PLA2G4C CMPK2 DCP1B EBPL KLHL23 PTPRS CLTCL1 COL9A3 ZNF573 ZNF334 TMEM51 LRRC39 DHRS9 CYP27A1 SMG8 ACVR2B CAPG PKD2L1 DHRSX PAPSS1 ZNF185 CD200 TUBB6 SIX6 THNSL2 CRHR1 GLYATL2 CACNA2D3 KLC4 ABTB3 WDR17 QRSL1 GSTT2 HOOK1 LPL KCNE3 SPINK2 EN1 SRSF6 KCNN4 DOCK7 BANK1 GM2A PRDM5 GRB10 PXDN RFX7 RPL15 CDO1 NINJ1 AOC2 CST5 ZZEF1 VPS41 SNAP29 ELFN2 FTCD ADGRL1 MRPL39 PHLDA2 DAAM2 ERAP1 LIPA HSPA12B RAD54B CPLANE1 ZNF266 CDS2 RPGRIP1 TMEM45B NOCT UGGT2 JCHAIN RASAL1 UBR7 PAQR6 TMC4 LTF CES1 PTPRN2 AK9 CTSB PPT1 KBTBD7 FCRL3 TLE2 NRL CHURC1 XCL1 DNHD1 MAPK8IP3 ATP23 USP36 TRIB3 ATP6V1G2 PPP1R15A SIRAL1 CCDC170 PRSS21 ABHD17B CDC14B PCGF3 SP5 BACH2 EDNRB RGS16 CYBRD1 FBXL3 PAM GEM ITGB1BP1 CRISPLD2 HOXB2 BDH2 ZNF514 VSIG1 TLCD4 LRRTM2 HIP1 FCGR2B ST14 FBN2 SULT1B1 SLC9A3 TMEM273 EPPK1 ASNSD1 PDX1 RIPK4 MEGF8 ACP3 CENPQ RABEP1 SLC8A1 APBA2 PDE4D APOLD1 ADARB2 MPHOSPH6 GPM6B TRIP11 NLRP2 INHBE CENPK TPBG TAS2R10 RNF2 FLT3 GSTM3 KYNU CLTA IGLL1 BHLHE23 DISC1 SPATS1 TTC39B LILRA3 RAMP3 FCER1A CD34 VPS29 CELSR1 PTPRM C9orf72 FBLN2 TNFSF11 RHOF IQSEC3 CASQ1 GOT1L1 KCNJ4 VNN1 OCLN SIGLEC5 PCDH8 CCL4 FCGBP SLC49A4 DPF2 FAM13B ISL2 RNF207 SLC35G1 S1PR5 CAND2 GSTM4 EEF2K RGMB STAG3 KRT73 IKZF1 MYO5C LHX6 LRRC8E ABHD12 PFKP
